Source: Rummagene, which extracts columns of genes from supplementary tables. Genes are given as human symbols even where the study used another organism, and not in the table's order.

Genes (28): CCND1, CD163, CD207, CD274, CD3D, CD40LG, CD8A, CDH2, FOXP3, GZMB, HAVCR2, HLA-A, ICOS, ITGAX, KIT, LAG3, LAMP1, MYC, NCAM1, NOS2, NT5E, PECAM1, S100A1, SOX10, SOX2, THY1, TNFRSF18, TNFRSF4
Column: cd-21-1357_table_s4_suppst4.xlsx-panel_2-Unnamed_1
Caption: Click here for additional data file

Genes (12): CD163, CD274, CD4, CD40LG, CD68, HAVCR2, HLA-A, HLA-DPB1, ICOS, LAG3, LAMP1, TLR3
Column: cd-21-1357_table_s4_suppst4.xlsx-panel_3A-Unnamed_1
Caption: Click here for additional data file

Genes (25): CD14, CD163, CD274, CD4, CD46, CD55, CD59, CPT1A, FOXP3, GATA3, IFI16, IFITM3, IRF1, MLANA, MRC1, MX1, PECAM1, PMEL, SMAD1, SMAD2, SMAD3, SMAD5, SOX10, STING1, THY1
Column: cd-21-1357_table_s4_suppst4.xlsx-panel_4-Unnamed_1; cd-21-1357_table_s4_suppst4.xlsx-panel_4-Unnamed_2
Caption: Click here for additional data file

Genes (73): ACTA2, BCL2A1, BRAF, BRI3, CCNA2, CCND1, CD163, CD1A, CD274, CD3D, CD4, CD63, CD8A, CDK2, CDKN1A, CDKN1B, CDKN1C, CMA1, CSPG4, CTLA4, CTNNB1, CTSL, CXCL10, CXCL11, CXCL12, CXCR4, DMKN, ETV4, FOXP3, HAVCR2, HHLA2, HLA-DPB1, IDO1, IFI16, IFNG, IGF1R, IGFBP2, ITGAX, KRAS, LAG3, MCM2, MIF, MITF, MKI67, MLANA, MMP2, MT-ND2, MX1, MYC, NF1, NRAS, NRP2, PARP1, PCNA, PDCD1, PECAM1, PMEL, PTEN, RB1, RELA, RIGI, S100B, SCD, SERPINE2, SNAI1, SOX10, STAT1, TBC1D7, TIGIT, TP53, TSPAN10, TYR, VIM
Column: cd-21-1357_table_s6_suppst6.xlsx-gene_symbols-Unnamed_1
Caption: Click here for additional data file

Paper: PMC9167783
